Paper: PMC10847277
Source: Rummagene, which extracts columns of genes from supplementary tables. Genes are given as human symbols even where the study used another organism, and not in the table's order.

Column: Data_Sheet_1.docx-5-Gene_code; Data_Sheet_2.docx-0-Gene_code
Genes (9): ATP11A, CACNA1C, HMGCL, NEK8, PIEZO1, PROX1, PTPRN2, RAB11FIP3, TERT

Column: Data_Sheet_1.docx-6-Gene_code; Data_Sheet_2.docx-1-Gene_code
Genes (8): CEP131, CGNL1, CTNNA2, DLGAP4, OR2F1, PTPRD, STK24, STRADB

Column: Data_Sheet_1.docx-8-Protein_coding_genes
Genes (5): ATP11A, CGNL1, PROX1, RAB11FIP3, TERT
